Paper: PMC8092010
Source: Rummagene, which extracts columns of genes from supplementary tables. Genes are given as human symbols even where the study used another organism, and not in the table's order.

Column: supp_gr.270256.120_Supplemental_Table_S1.xlsx-Sheet1-Supplemental_Table_S1_The_information_about_68_pathogenic_variants_in_PAS
Caption: Supplemental Material
Genes (45): ADAR, ALG11, ATRX, BMP1, CEP57, CFTR, CHD8, CRYM, CYBB, DCDC2, F9, FAM111A, FBN1, FOXP3, GLA, HBA2, HBB, HBD, IDS, IL2RG, LDHA, LRP6, MARVELD2, MLC1, MMAA, MSH2, MSH6, NCSTN, NPC2, OFD1, OPA1, PHEX, PSMD12, PTS, RAB18, RAB33B, RAD50, RPL5, SACS, SERPINC1, SOD1, SPATA17, TARDBP, TPM1, TPRKB

Column: supp_gr.270256.120_Supplemental_Table_S2.xlsx-Sheet1-Supplemental_Table_S2_The_information_about_GWAS_catalog_variants_in_PAS
Caption: Supplemental Material
Genes (34): ANKIB1, APOB, APOC1, ARID5B, CCDC71L, CELF1, CHDH, CTSC, DDA1, DIP2B, DRC12, FBLN2, FBXO31, HCN1, IGFLR1, IRF5, JAM2, KDELR2, KLF2, LTBP2, MRPL19, NCR3, OSTM1, PBX2, POU2F1, RALB, RTF1, SEL1L, SLC50A1, SRGAP1, TNFRSF11A, TP53, TRDMT1, UROC1
